Paper: PMC10060979
Gene lists read by software from the paper's tables and supplementary files (Rummagene). Names were converted to human gene symbols, whatever the organism studied; row order is not kept.

Column: Table_2.xlsx-Sheet3-Marker_genes_obtained_from_Forest_Random_Forest_Importance_analysis
Caption: We obtained four robust subtypes of HCC in TCGA dataset ( **Supplementary Table S2**)  Click here for additional data file
Genes (50): ABAT ACSL5 ACSL6 ACSM2A ADH1B ADH4 ADH6 ADI1 AGXT ALDH2 ALDH3A1 ALDH5A1 ALDH6A1 ALDOA ALDOB AMACR AOX1 ARG1 ATP6V0E2 BAAT BDH1 BHMT CDO1 CYP1A1 CYP27A1 CYP8B1 DAO DMGDH EHHADH FBP1 G6PC1 GLDC GLS2 GLUL HAL HIBADH HMGCS2 HPD NAGS OTC PAH PCK2 PFKFB1 PIPOX PKM SDS SLC27A5 SORD UGT1A3 UGT1A4

Column: Table_2.xlsx-Sheet3-Unnamed_2
Caption: We obtained four robust subtypes of HCC in TCGA dataset ( **Supplementary Table S2**)  Click here for additional data file
Genes (100): AASS ABAT ACAA2 ACACB ACMSD ACO1 ACSL5 ACSL6 ACSM2A ADH1A ADH1B ADH4 ADH6 ADI1 AGXT AGXT2 ALAS1 ALDH2 ALDH3A1 ALDH3A2 ALDH5A1 ALDH6A1 ALDOA ALDOB AMACR AMDHD1 AOX1 ARG1 ASNS ATP6V0A1 ATP6V0E2 ATP6V1F BAAT BDH1 BHMT CAT CDO1 CPS1 CRYL1 CTH CYP1A1 CYP1A2 CYP27A1 CYP7A1 CYP8B1 DAO DCXR DMGDH EHHADH ENO1 ENO2 ENPP3 FAH FBP1 G6PC1 GAPDH GATM GGCT GLDC GLS2 GLUL GNMT GOT1 GRHPR GYS2 HAAO HAGH HAL HGD HIBADH HMGCS2 HPD IVD KMO LDHD MAT1A MIF MMUT NAGS OTC PAH PCK1 PCK2 PFKFB1 PFKFB4 PIPOX PKM PYCR2 SDS SHMT1 SLC27A5 SMS SORD SUCLG1 TDO2 TRDMT1 UGT1A3 UGT1A4 UROC1 VARS1

Column: Table_1.xlsx-Sheet2-Genes_put_into_Consensus_clustering
Caption: The collected pathways and their respective genes were subjected clustering analysis are listed in **Supplementary Table S1**  Click here for additional data file
Genes (517): AACS AADAT AASDH AASDHPPT AASS ABAT ACAA1 ACAA2 ACACA ACACB ACAD8 ACADL ACADM ACADS ACADSB ACADVL ACAT2 ACLY ACMSD ACO1 ACO2 ACOT12 ACOX1 ACOX2 ACOX3 ACSL1 ACSL3 ACSL4 ACSL5 ACSL6 ACSM1 ACSM2A ACSM3 ACSM5 ACSS1 ACSS2 ACY1 ACY3 ACYP1 ACYP2 ADH1A ADH1B ADH1C ADH4 ADH5 ADH6 ADI1 ADSL ADSS1 ADSS2 AFMID AGL AGMAT AGXT AGXT2 AHCY AHCYL1 AHCYL2 AKR1A1 AKR1B1 AKR1C4 AKR1D1 ALAS1 ALDH18A1 ALDH1A3 ALDH1B1 ALDH2 ALDH3A1 ALDH3A2 ALDH3B1 ALDH4A1 ALDH5A1 ALDH6A1 ALDH7A1 ALDH9A1 ALDOA ALDOB ALDOC AMACR AMD1 AMDHD1 AMT AMY2B ANPEP AOC3 AOX1 APIP ARG1 ARG2 ASH1L ASL ASNS ASPA ASS1 ATP5F1A ATP5F1B ATP5F1C ATP5F1D ATP5F1E ATP5MC1 ATP5MC2 ATP5MC3 ATP5ME ATP5MF ATP5MG ATP5PB ATP5PD ATP5PF ATP5PO ATP6AP1 ATP6V0A1 ATP6V0A2 ATP6V0B ATP6V0C ATP6V0D1 ATP6V0E1 ATP6V0E2 ATP6V1A ATP6V1B2 ATP6V1C1 ATP6V1C2 ATP6V1D ATP6V1E1 ATP6V1E2 ATP6V1F ATP6V1G1 ATP6V1H AUH B4GALT1 B4GALT2 BAAT BBOX1 BCAT1 BCAT2 BCKDHA BCKDHB BDH1 BDH2 BHMT BPGM CAD CAT CBS CDO1 CHDH CKB COMT COX10 COX11 COX15 COX17 COX4I1 COX4I2 COX5A COX5B COX6A1 COX6B1 COX6C COX7A1 COX7A2 COX7A2L COX7B COX7C COX8A COXFA4 COXFA4L2 CPS1 CPT1A CPT1B CPT1C CPT2 CRYL1 CS CTH CYC1 CYP1A1 CYP1A2 CYP1B1 CYP27A1 CYP39A1 CYP4A11 CYP4A22 CYP7A1 CYP7B1 CYP8B1 DAO DBH DBT DCXR DDC DDO DERA DLAT DLD DLST DMGDH DNMT1 DNMT3A DNMT3B DOT1L ECHS1 ECI1 ECI2 EHHADH EHMT1 EHMT2 ENO1 ENO2 ENOPH1 ENPP1 ENPP3 FAH FBP1 FCSK FH FPGT FTCD G6PC1 G6PD GAA GALE GALK1 GALK2 GALM GALT GAMT GANC GAPDH GATM GBE1 GCAT GCDH GCLC GCLM GFPT1 GFUS GGCT GGT1 GGT5 GGT7 GLA GLB1 GLDC GLO1 GLS GLS2 GLUD1 GLUD2 GLUL GLYCTK GMDS GMPPA GMPPB GNMT GOT1 GOT2 GPI GPT GPT2 GPX1 GPX2 GPX3 GPX4 GPX7 GRHPR GSR GSS GSTA1 GSTA2 GSTA4 GSTK1 GSTM2 GSTM3 GSTM4 GSTO1 GSTO2 GSTP1 GSTZ1 GUSB GYS1 GYS2 H6PD HAAO HADH HADHA HADHB HAGH HAL HEMK1 HGD HIBADH HIBCH HK1 HK2 HK3 HMGCL HMGCS1 HMGCS2 HNMT HPD HSD17B10 IARS1 IARS2 IDH1 IDH2 IDH3A IDH3B IDO1 IL4I1 INMT IVD KHK KMO KYNU L2HGDH LAP3 LARS1 LARS2 LCMT1 LCMT2 LDHA LDHB LDHD LHPP MAOA MAOB MAT1A MAT2A MAT2B MCCC1 MCCC2 MCEE MDH1 MDH2 ME1 ME2 ME3 METTL2B METTL6 MGST1 MGST2 MGST3 MIF MMUT MPI MPST MTAP MTMR1 MTMR2 MTMR6 MTMR7 MTR NAGS NDUFA1 NDUFA10 NDUFA11 NDUFA2 NDUFA3 NDUFA5 NDUFA6 NDUFA7 NDUFA8 NDUFA9 NDUFAB1 NDUFB1 NDUFB10 NDUFB2 NDUFB3 NDUFB4 NDUFB5 NDUFB6 NDUFB7 NDUFB8 NDUFB9 NDUFC1 NDUFC2 NDUFS1 NDUFS2 NDUFS3 NDUFS4 NDUFS5 NDUFS6 NDUFS7 NDUFS8 NDUFV1 NDUFV2 NDUFV3 NIT2 NOS3 NSD1 OAT ODC1 OGDH OGDHL OPLAH OTC OXCT1 P4HA1 P4HA2 PAH PC PCCA PCCB PCK1 PCK2 PDHA1 PDHB PFKFB1 PFKFB2 PFKFB3 PFKFB4 PFKL PFKM PFKP PGAM1 PGD PGK1 PGLS PGM1 PGM2 PGM2L1 PHGDH PHPT1 PIPOX PKLR PKM PLOD1 PLOD2 PLOD3 PMM1 PMM2 PPA1 PPA2 PPAT PRDX6 PRODH PRODH2 PRPS1 PRPS2 PSAT1 PSPH PYCR1 PYCR2 PYGB PYGL RBKS RPE RPIA RRM1 RRM2 RRM2B SARDH SAT1 SAT2 SCP2 SDHA SDHB SDHC SDHD SDS SETD1A SETD1B SETD2 SETD7 SETDB1 SETMAR SHMT1 SHMT2 SLC27A5 SMS SORD SRM SRR SUCLA2 SUCLG1 SUCLG2 SUV39H1 SUV39H2 TCIRG1 TDO2 TKT TMLHE TPI1 TRDMT1 TREH TRMT11 TXNDC12 UGDH UGP2 UGT1A1 UGT1A3 UGT1A4 UGT1A6 UGT1A9 UGT2A3 UGT2B10 UGT2B11 UGT2B15 UGT2B17 UGT2B4 UGT2B7 UQCR10 UQCR11 UQCRB UQCRC1 UQCRC2 UQCRFS1 UQCRH UQCRHL UQCRQ UROC1 UXS1 VARS1 VARS2 WARS1 WARS2 XYLB

Column: Table_3.xlsx-KM_results-Results_of_KM_analysis_with_log-rank_test_in_Cluster_1; Table_3.xlsx-KM_results-Results_of_KM_analysis_with_log-rank_test_in_Cluster_2; Table_3.xlsx-KM_results-Results_of_KM_analysis_with_log-rank_test_in_Cluster_3; Table_3.xlsx-KM_results-Results_of_KM_analysis_with_log-rank_test_in_Cluster_4
Caption: test and univariate Cox regression model. The results of survival analysis are summarized in **Supplementary Table S3**  Click here for additional data file
Genes (979): A4GALT AACS AADAT AANAT AASS ABAT ABO ACAA1 ACAA2 ACACA ACACB ACAD8 ACADL ACADM ACADS ACADSB ACADVL ACAT2 ACER1 ACER3 ACHE ACLY ACMSD ACO1 ACO2 ACOT1 ACOT12 ACOT2 ACOT4 ACOT7 ACOT8 ACOX1 ACOX2 ACOX3 ACSBG1 ACSBG2 ACSF3 ACSL1 ACSL3 ACSL4 ACSL5 ACSL6 ACSS1 ACSS2 ACY1 ACYP1 ACYP2 ADH1A ADH1B ADH1C ADH4 ADH5 ADH6 ADH7 ADO ADPGK ADPRM ADSL ADSS1 ADSS2 AFMID AGK AGMAT AGPAT1 AGPAT2 AGPAT3 AGPAT4 AGPAT5 AGXT AGXT2 AK1 AK2 AK3 AK4 AK5 AK6 AK7 AK8 AK9 AKR1A1 AKR1B1 AKR1C1 AKR1C2 AKR1C4 AKR1D1 AKR7A2 AKR7A3 AKT1 AKT2 AKT3 ALAS1 ALAS2 ALDH18A1 ALDH1A3 ALDH1B1 ALDH1L1 ALDH1L2 ALDH2 ALDH3A1 ALDH3A2 ALDH3B1 ALDH3B2 ALDH4A1 ALDH5A1 ALDH6A1 ALDH7A1 ALDH9A1 ALDOA ALDOB ALDOC ALOX15 AMACR AMD1 AMDHD1 AMDHD2 AMPD2 AMPD3 AMT ANPEP AOC1 AOC2 AOC3 AOX1 ARG1 ARG2 ARSA ASAH1 ASAH2 ASH1L ASL ASMT ASNS ASPA ASPNAT ASS1 ATIC AUH AZIN2 B3GALNT1 B3GALT1 B3GALT2 B3GALT4 B3GALT5 B3GALT6 B3GAT3 B3GLCT B3GNT2 B3GNT3 B3GNT4 B3GNT5 B4GALNT1 B4GALT1 B4GALT2 B4GALT3 B4GALT4 B4GALT5 B4GALT6 B4GALT7 B4GAT1 BAAT BBOX1 BCAT1 BCAT2 BCKDHA BCKDHB BDH1 BDH2 BHMT BPGM BPNT1 C1GALT1 C1GALT1C1 CAD CAMKMT CANT1 CARNS1 CAT CBR1 CBR3 CBS CDA CDIPT CDO1 CDS1 CDS2 CEL CEPT1 CERK CERS1 CERS2 CERS3 CERS4 CERS5 CERS6 CES1 CES2 CH25H CHDH CHIT1 CHKA CHKB CHPF CHPF2 CHPT1 CHST11 CHST12 CHST13 CHST14 CHST15 CHST3 CHST7 CHSY1 CHSY3 CKB CKM CKMT1A CKMT1B CKMT2 CMAS CMBL CMPK1 CMPK2 CNDP1 CNDP2 COLGALT1 COLGALT2 COMT CPS1 CPT1A CPT1B CPT1C CPT2 CRLS1 CS CSAD CSGALNACT1 CTH CTPS1 CTPS2 CYB5R1 CYB5R2 CYB5R3 CYB5R4 CYB5R5 CYP1A1 CYP1A2 CYP1B1 CYP27A1 CYP27B1 CYP2A13 CYP2A6 CYP2B6 CYP2C19 CYP2C8 CYP2C9 CYP2D6 CYP2E1 CYP2J2 CYP2R1 CYP39A1 CYP3A4 CYP3A5 CYP46A1 CYP51A1 CYP7A1 CYP7B1 CYP8B1 DAO DBH DBT DCK DCT DCTPP1 DDC DDO DEGS1 DEGS2 DERA DGAT1 DGAT2 DGKA DGKB DGKD DGKE DGKG DGKH DGKI DGKK DGKQ DGKZ DHCR24 DHCR7 DHDH DHFR DHFR2 DHODH DLAT DLD DLST DMGDH DOT1L DPYD DPYS DSE DTYMK DUT EBP ECHS1 ECI1 ECI2 EGFR EHHADH EHMT1 EHMT2 ELOVL1 ELOVL2 ELOVL3 ELOVL4 ELOVL6 ELOVL7 ENO1 ENO2 ENPP7 ENTPD1 ENTPD3 ENTPD4 ENTPD5 ENTPD6 ENTPD8 EOGT EPHX1 ERBB2 ESD ETNK1 ETNK2 ETNPPL FADS1 FADS2 FAH FAHD1 FASN FBP1 FBP2 FCSK FDFT1 FDPS FGFR1 FGFR2 FGFR3 FH FLT3 FMO1 FMO2 FMO3 FMO4 FMO5 FNTA FNTB FOLH1 FPGT FTCD FUT1 FUT2 FUT3 FUT4 FUT5 FUT6 FUT7 G6PC1 G6PC2 G6PC3 G6PD GAA GAD1 GAL3ST1 GALC GALE GALK1 GALM GALNT1 GALNT10 GALNT11 GALNT12 GALNT14 GALNT15 GALNT16 GALNT17 GALNT18 GALNT2 GALNT3 GALNT4 GALNT5 GALNT6 GALNT7 GALNT8 GALNT9 GALNTL6 GALT GAMT GANC GAPDH GART GATM GBA1 GBA2 GBGT1 GCAT GCDH GCK GCLC GCLM GCNT1 GCNT2 GCNT3 GCNT4 GCSH GFPT1 GFPT2 GFUS GGCT GGPS1 GGT1 GGT5 GGT6 GGT7 GK GLA GLB1 GLDC GLO1 GLS GLS2 GLUD1 GLUD2 GLUL GLYAT GMDS GMPPA GMPPB GNE GNMT GNPAT GNPDA1 GNPDA2 GNPNAT1 GOT1 GOT2 GPAM GPAT2 GPAT3 GPAT4 GPCPD1 GPD1 GPD1L GPD2 GPI GPT GPT2 GPX1 GPX2 GPX3 GPX4 GPX7 GPX8 GRHPR GSR GSS GSTA1 GSTA2 GSTA3 GSTA4 GSTA5 GSTK1 GSTM1 GSTM2 GSTM3 GSTM4 GSTM5 GSTO1 GSTO2 GSTP1 GSTT2B GSTZ1 GUSB GXYLT1 H6PD HAAO HACD1 HACD2 HACD3 HACD4 HADH HADHA HADHB HAGH HAGHL HAL HAO1 HAO2 HDC HEXA HEXB HGD HIBADH HIBCH HIF1A HK1 HK2 HK3 HKDC1 HMGCL HMGCLL1 HMGCR HMGCS1 HMGCS2 HNMT HOGA1 HPD HPRT1 HRAS HSD11B1 HSD17B10 HSD17B12 HSD17B7 HYKK ICMT IDH1 IDH2 IDH3A IDH3B IDI1 IDNK IDO1 IDO2 IL4I1 IMPDH1 IMPDH2 INMT ISYNA1 IVD KDSR KIT KMO KMT2A KMT2B KMT2C KMT2D KMT2E KMT5A KMT5B KMT5C KRAS KYAT1 KYAT3 KYNU L3HYPDH LAP3 LCAT LCLAT1 LCT LDHA LDHAL6A LDHAL6B LDHB LDHC LDHD LFNG LIPA LIPC LIPG LPCAT1 LPCAT2 LPCAT3 LPCAT4 LPGAT1 LPIN1 LPIN3 LPL LSS LYPLA1 LYPLA2 MAOA MAOB MAP2K1 MAP2K2 MAPK1 MAPK3 MARS2 MAT1A MAT2A MAT2B MBOAT1 MBOAT2 MBOAT7 MCAT MCCC1 MCCC2 MCEE MDH1 MDH2 ME1 ME2 ME3 MET MFNG MGAM MGLL MGST1 MGST2 MGST3 MIF MINPP1 MLYCD MMUT MOGAT1 MOGAT2 MOGAT3 MPI MSMO1 MTFMT MTHFD1 MTHFD1L MTHFD2 MTHFD2L MTHFR MTHFS MTOR MTR MVD MVK MYC NAGA NAGK NAGS NANP NANS NAT1 NAT2 NEU1 NEU3 NEU4 NIT2 NME1 NME2 NME3 NME4 NME5 NME6 NME7 NOS1 NOS3 NPL NRAS NSD1 NSDHL NT5C NT5C1B NT5C2 NT5C3A NT5C3B NT5E NT5M NTRK1 NTRK3 NUDT2 OAT ODC1 OGDH OGDHL OGT OLAH OPLAH OTC OXCT1 OXSM P4HA1 P4HA2 P4HA3 PAFAH2 PAH PAICS PAPSS1 PAPSS2 PC PCCA PCCB PCK1 PCK2 PCYOX1 PCYT1A PCYT1B PCYT2 PDGFRA PDGFRB PDHA1 PDHB PDK1 PECR PEMT PFAS PFKL PFKM PFKP PGAM1 PGAM4 PGD PGK1 PGLS PGM1 PGM2 PGM3 PGP PGS1 PHGDH PHOSPHO1 PHYKPL PIK3CA PIK3CB PIK3CD PIK3CG PIK3R1 PIK3R2 PIK3R3 PIK3R5 PIPOX PISD PKLR PKM PLA2G10 PLA2G12A PLA2G12B PLA2G15 PLA2G1B PLA2G2A PLA2G2C PLA2G4A PLA2G4B PLA2G4C PLA2G4E PLA2G4F PLA2G5 PLA2G6 PLA2G7 PLAAT3 PLB1 PLD1 PLD2 PLD3 PLD4 PLOD1 PLOD2 PLOD3 PLPP1 PLPP2 PLPP3 PMM1 PMM2 PNMT PNP PNPLA2 PNPLA3 PNPLA6 PNPLA7 PNPT1 POFUT1 POFUT2 POGLUT1 POLA1 POLA2 POLD1 POLD2 POLD3 POLD4 POLE POLE2 POLE3 POLE4 POLR1A POLR1B POLR1C POLR1D POLR1E POLR1F POLR1H POLR2A POLR2B POLR2C POLR2D POLR2E POLR2F POLR2G POLR2H POLR2I POLR2J POLR2J2 POLR2J3 POLR2K POLR2L POLR3A POLR3B POLR3C POLR3D POLR3E POLR3F POLR3G POLR3GL POLR3H POLR3K POMT1 POMT2 PPAT PPT1 PPT2 PRIM1 PRIM2 PRODH PRODH2 PRPS1 PRPS2 PSAT1 PSPH PSTK PTDSS1 PTDSS2 PTEN PYCR1 PYCR2 RAF1 RBKS RCE1 RENBP RET RFNG RGN RIMKLA RIMKLB RPE RPIA RRM1 RRM2 RRM2B SARDH SAT1 SAT2 SC5D SCD SCD5 SCLY SCP2 SDHA SDHB SDHC SDHD SDS SDSL SELENOI SEPHS1 SEPHS2 SEPSECS SETD1A SETD1B SETD2 SETD7 SETDB1 SETMAR SGMS1 SGMS2 SGPL1 SGPP1 SGPP2 SHMT1 SHMT2 SIRT3 SIRT6 SLC16A3 SLC1A5 SLC27A5 SLC2A1 SLC2A2 SLC33A1 SLC7A5 SMOX SMPD1 SMPD2 SMPD3 SMPD4 SMS SOAT1 SOAT2 SPHK1 SPHK2 SPTLC1 SPTLC2 SPTLC3 SQLE SRM SRR ST3GAL1 ST3GAL2 ST3GAL3 ST3GAL4 ST3GAL5 ST3GAL6 ST6GAL1 ST6GAL2 ST6GALNAC1 ST6GALNAC3 ST6GALNAC4 ST6GALNAC5 ST6GALNAC6 ST8SIA1 ST8SIA5 SUCLA2 SUCLG1 SUCLG2 SULT2A1 SUV39H1 SUV39H2 TDO2 TECR TGDS TH TIGAR TK1 TK2 TKFC TKT TKTL1 TM7SF2 TMLHE TP53 TPH1 TPI1 TPMT TPO TXNDC12 TXNRD1 TXNRD2 TXNRD3 TYMP TYMS TYRP1 UAP1 UAP1L1 UCK1 UCKL1 UGCG UGDH UGP2 UGT1A1 UGT1A10 UGT1A3 UGT1A4 UGT1A5 UGT1A6 UGT1A8 UGT1A9 UGT2A1 UGT2A3 UGT2B10 UGT2B11 UGT2B15 UGT2B17 UGT2B28 UGT2B4 UGT2B7 UGT8 UMPS UPB1 UPP1 UPP2 UPRT UROC1 UST UXS1 XDH XYLT1 XYLT2 ZMPSTE24

Column: Table_3.xlsx-P_0_05_for_Veen-C1_gene
Caption: test and univariate Cox regression model. The results of survival analysis are summarized in **Supplementary Table S3**  Click here for additional data file
Genes (175): AACS AADAT ACACA ACADS ACADVL ACO2 ACSS1 ACYP1 ADH5 ADO ADSL ADSS1 AGPAT4 AK2 AK4 AK7 AKR1A1 ALDH2 AMD1 ANPEP ASNS ATIC B3GALNT1 B3GALT4 B3GNT4 BCKDHB CAD CEPT1 CHST7 CMAS CS CTPS1 CYB5R5 CYP27A1 CYP2C19 CYP3A5 DBT DCK DGKD DHCR24 DHCR7 DHDH DHFR DLAT DLD DTYMK ELOVL1 ELOVL3 ELOVL6 FADS1 FASN FBP1 FDPS FLT3 FPGT G6PD GALE GALNT16 GALNT17 GALNT6 GAPDH GBA1 GCLM GCNT3 GGT5 GGT7 GLUD1 GLUD2 GNPDA1 GPD2 GSS GSTM5 GSTO1 GXYLT1 HSD17B12 ICMT IDH1 IDH3B IDI1 IMPDH1 INMT KIT KMT5A KMT5C L3HYPDH LCLAT1 LDHA LPCAT1 LPCAT2 LPL LYPLA2 MARS2 MAT2A MAT2B MBOAT1 MBOAT7 ME1 MGST1 MGST2 MTHFR MTOR NAGA NME6 NME7 NRAS NSDHL NT5C3A OGDH PAICS PAPSS1 PCYT1A PDK1 PFAS PGAM1 PGD PGK1 PGM2 PGM3 PGS1 PHGDH PKM PLOD2 PLPP1 PNPT1 POFUT2 POLA2 POLD1 POLD2 POLD3 POLE POLE2 POLE3 POLR1A POLR1B POLR1F POLR3E POLR3F POLR3G POMT2 PPAT PPT1 PRIM1 PRIM2 PSAT1 PTDSS1 PTDSS2 RAF1 RGN RPE RRM1 RRM2 SDHB SEPHS1 SETDB1 SHMT2 SLC16A3 SLC2A1 SMPD4 SMS SOAT1 SPTLC1 ST3GAL3 ST6GALNAC4 SUV39H2 TK1 TKT TPI1 TXNDC12 TXNRD1 TYMS UGT1A5 UGT1A6 UGT2A1 UMPS ZMPSTE24

Column: Table_3.xlsx-P_0_05_for_Veen-C2_gene
Caption: test and univariate Cox regression model. The results of survival analysis are summarized in **Supplementary Table S3**  Click here for additional data file
Genes (47): ACOT7 AKR7A2 ARSA AUH B3GALT2 BCKDHB CES2 CYB5R3 CYP46A1 EBP FCSK FLT3 FTCD GALNT10 GALNT3 GCAT GCSH GLB1 GMPPA GPX3 GSR GSTA5 GSTM2 GSTM3 HAGH HDC HEXA HPD HSD17B10 MAP2K2 MCAT MDH2 NAGS NSDHL NTRK1 PCK2 PLA2G4F PLD4 PNPT1 POMT1 PRODH SLC2A1 SMPD1 TMLHE TPH1 TPI1 UGT1A8

Column: Table_3.xlsx-P_0_05_for_Veen-C3_gene
Caption: test and univariate Cox regression model. The results of survival analysis are summarized in **Supplementary Table S3**  Click here for additional data file
Genes (55): ADH1C ADH4 AK6 ALDH3B2 B3GLCT CANT1 CBR3 CEL CERS3 CERS5 CHDH CHST11 CHSY1 DERA DHDH DOT1L EBP ELOVL3 FADS2 FUT2 GALNT14 GALNTL6 GCNT4 GCSH GNMT HACD4 HMGCL HPD HRAS HSD17B12 IDNK INMT IVD LDHA LDHD MOGAT2 PGM3 PIK3CD POLA1 POLE2 POLE4 POLR2F SETDB1 SLC33A1 SMPD4 SOAT2 ST3GAL2 ST3GAL3 ST6GAL2 TGDS TK2 TKTL1 TYMS UXS1 ZMPSTE24

Column: Table_3.xlsx-P_0_05_for_Veen-C4_gene
Caption: test and univariate Cox regression model. The results of survival analysis are summarized in **Supplementary Table S3**  Click here for additional data file
Genes (128): A4GALT ABAT ABO ACACB ACADL ACER3 ACOX2 ACSL6 ACSS1 ACY1 ADH1C AGPAT5 AGXT AKR1C1 AKR7A3 AKT2 ALAS1 ALDH1B1 ALDH1L1 ALDH2 ALDH4A1 ALDH5A1 ALDH6A1 ALDH7A1 ALDOA AMPD3 ARG2 ARSA B4GALNT1 BAAT BDH1 BDH2 BPNT1 CDO1 CHST11 CHSY3 CPS1 CYP2C9 CYP2D6 CYP2E1 CYP3A4 CYP8B1 DDC DEGS1 DGKG DLAT ECI2 ELOVL4 ETNK2 FMO4 FNTA GAD1 GALNT6 GANC GBA1 GCDH GCLM GCNT1 GCNT3 GGPS1 GNE GOT2 GSTA3 HK3 HKDC1 HMGCS2 HNMT IL4I1 IMPDH1 IVD KYAT3 LDHA LDHC LPCAT1 LYPLA1 MAP2K1 MCCC2 ME1 MFNG MOGAT1 MOGAT2 MPI MTFMT MTHFD1 MTHFD1L MTHFS MYC NANP NME1 NME5 NT5C3A OTC PCCA PCK2 PECR PFKP PGD PHOSPHO1 PIK3CD PIK3R1 PIPOX PKM PLA2G12A PLA2G1B PLB1 POLR2G POLR2K POLR3B RRM2 SARDH SAT2 SEPSECS SGMS1 SHMT1 SLC16A3 SLC1A5 SMS SOAT1 SPHK1 SRM ST6GALNAC4 ST8SIA1 TKT TXNRD1 UGDH UGT1A8 UPB1 UPP1

Column: Table_3.xlsx-Veen_results-Gene_ID
Caption: test and univariate Cox regression model. The results of survival analysis are summarized in **Supplementary Table S3**  Click here for additional data file
Genes (355): A4GALT AACS AADAT ABAT ABO ACACA ACACB ACADL ACADS ACADVL ACER3 ACO2 ACOT7 ACOX2 ACSL6 ACSS1 ACY1 ACYP1 ADH1C ADH4 ADH5 ADO ADSL ADSS1 AGPAT4 AGPAT5 AGXT AK2 AK4 AK6 AK7 AKR1A1 AKR1C1 AKR7A2 AKR7A3 AKT2 ALAS1 ALDH1B1 ALDH1L1 ALDH2 ALDH3B2 ALDH4A1 ALDH5A1 ALDH6A1 ALDH7A1 ALDOA AMD1 AMPD3 ANPEP ARG2 ARSA ASNS ATIC AUH B3GALNT1 B3GALT2 B3GALT4 B3GLCT B3GNT4 B4GALNT1 BAAT BCKDHB BDH1 BDH2 BPNT1 CAD CANT1 CBR3 CDO1 CEL CEPT1 CERS3 CERS5 CES2 CHDH CHST11 CHST7 CHSY1 CHSY3 CMAS CPS1 CS CTPS1 CYB5R3 CYB5R5 CYP27A1 CYP2C19 CYP2C9 CYP2D6 CYP2E1 CYP3A4 CYP3A5 CYP46A1 CYP8B1 DBT DCK DDC DEGS1 DERA DGKD DGKG DHCR24 DHCR7 DHDH DHFR DLAT DLD DOT1L DTYMK EBP ECI2 ELOVL1 ELOVL3 ELOVL4 ELOVL6 ETNK2 FADS1 FADS2 FASN FBP1 FCSK FDPS FLT3 FMO4 FNTA FPGT FTCD FUT2 G6PD GAD1 GALE GALNT10 GALNT14 GALNT16 GALNT17 GALNT3 GALNT6 GALNTL6 GANC GAPDH GBA1 GCAT GCDH GCLM GCNT1 GCNT3 GCNT4 GCSH GGPS1 GGT5 GGT7 GLB1 GLUD1 GLUD2 GMPPA GNE GNMT GNPDA1 GOT2 GPD2 GPX3 GSR GSS GSTA3 GSTA5 GSTM2 GSTM3 GSTM5 GSTO1 GXYLT1 HACD4 HAGH HDC HEXA HK3 HKDC1 HMGCL HMGCS2 HNMT HPD HRAS HSD17B10 HSD17B12 ICMT IDH1 IDH3B IDI1 IDNK IL4I1 IMPDH1 INMT IVD KIT KMT5A KMT5C KYAT3 L3HYPDH LCLAT1 LDHA LDHC LDHD LPCAT1 LPCAT2 LPL LYPLA1 LYPLA2 MAP2K1 MAP2K2 MARS2 MAT2A MAT2B MBOAT1 MBOAT7 MCAT MCCC2 MDH2 ME1 MFNG MGST1 MGST2 MOGAT1 MOGAT2 MPI MTFMT MTHFD1 MTHFD1L MTHFR MTHFS MTOR MYC NAGA NAGS NANP NME1 NME5 NME6 NME7 NRAS NSDHL NT5C3A NTRK1 OGDH OTC PAICS PAPSS1 PCCA PCK2 PCYT1A PDK1 PECR PFAS PFKP PGAM1 PGD PGK1 PGM2 PGM3 PGS1 PHGDH PHOSPHO1 PIK3CD PIK3R1 PIPOX PKM PLA2G12A PLA2G1B PLA2G4F PLB1 PLD4 PLOD2 PLPP1 PNPT1 POFUT2 POLA1 POLA2 POLD1 POLD2 POLD3 POLE POLE2 POLE3 POLE4 POLR1A POLR1B POLR1F POLR2F POLR2G POLR2K POLR3B POLR3E POLR3F POLR3G POMT1 POMT2 PPAT PPT1 PRIM1 PRIM2 PRODH PSAT1 PTDSS1 PTDSS2 RAF1 RGN RPE RRM1 RRM2 SARDH SAT2 SDHB SEPHS1 SEPSECS SETDB1 SGMS1 SHMT1 SHMT2 SLC16A3 SLC1A5 SLC2A1 SLC33A1 SMPD1 SMPD4 SMS SOAT1 SOAT2 SPHK1 SPTLC1 SRM ST3GAL2 ST3GAL3 ST6GAL2 ST6GALNAC4 ST8SIA1 SUV39H2 TGDS TK1 TK2 TKT TKTL1 TMLHE TPH1 TPI1 TXNDC12 TXNRD1 TYMS UGDH UGT1A5 UGT1A6 UGT1A8 UGT2A1 UMPS UPB1 UPP1 UXS1 ZMPSTE24
